Paper: PMC9753207
Gene lists read by software from the paper's tables and supplementary files (Rummagene). Names were converted to human gene symbols, whatever the organism studied; row order is not kept.

Column: ao2c05297.nxml--C
Caption: based on six 7 × 7 comparison matrices using eq 16, as shown in **Table 2**  Fuzzy Pairwise Comparison MatrixF1F2F3F4F5F6F7
Genes (5): ATP5PF F2 F3 F5 F7
